Paper: PMC8957829 (part 1 of 2)
Gene lists read by software from the paper's tables and supplementary files (Rummagene). Names were converted to human gene symbols, whatever the organism studied; row order is not kept.

Column: Table_1.xlsx-Sheet1-Supplementary_Table_1_Metabolism_related_signaling_pathways
Caption: Click here for additional data file
Genes (104): POLR2I, POLR2J, UCK1, POLR2J2, AK3, DTYMK, DCTD, NME6, POLR1C, POLR3C, DCK, POLR3E, POLR2D, NT5C1A, TXNRD1, NME1-NME2, NME4, POLR1F, UPRT, ENTPD1, TYMS, POLR1H, NME5, NUDT2, PRIM2, TYMP, NT5C2, NME1, ENPP3, POLR3D, CANT1, POLD4, NT5E, POLR3H, RRM2B, DCTPP1, POLR2C, NT5C1B, NT5C3A, POLE4, NT5C, RRM1, DPYS, ENTPD6, PNP, CDA, UCK2, POLR3GL, NME2, ENPP1, POLR1B, POLR2A, POLA2, POLE3, POLR1A, NME7, UPP1, PNPT1, POLD2, POLR1D, AGXT2, ENTPD5, POLE, POLR3B, POLR2F, ENTPD4, POLR3K, TXNRD2, POLR2K, PRIM1, RRM2, POLR2E, DHODH, CTPS1, ENTPD3, ENTPD8, UPP2, POLR2H, POLD1, POLD3, POLA1, POLR2G, UMPS, UCKL1, POLR3A, CAD, POLR2J3, CMPK2, POLR1E, NT5M, TK2, CMPK1, DUT, UPB1, POLR2B, ITPA, NME3, POLR3F, TK1, POLR2L, CTPS2, POLE2, DPYD, POLR3G

Column: Table_1.xlsx-Sheet1-Unnamed_2
Caption: Click here for additional data file
Genes (166): PRPS2, ADSS1, POLD2, GUCY1B1, POLR1E, PRUNE1, GPX1, ITPA, DCK, RRM1, POLR2C, ENTPD6, ADCY9, NUDT18, ADCY5, PPAT, PDE6D, PAPSS2, POLR2A, CANT1, POLR3H, ADCY8, NME4, PDE9A, PKLR, POLR2G, ADSS2, MAPDA, ENTPD3, POLE4, NT5C2, AK5, AMPD3, POLR2F, POLR2J3, PRIM1, POLR3D, POLR3G, POLR2D, POLA1, POLE, PDE4C, POLR2B, ENTPD4, PDE11A, NME5, POLR2L, ADK, PDE4B, PDE10A, PDE1C, ADPRM, FHIT, POLR3F, POLR1D, PDE7B, POLR1C, HPRT1, ENTPD5, APRT, PDE4A, PDE1B, NPR1, PDE3A, POLD1, AK2, POLR1B, POLA2, NPR2, ADCY6, ADA, ADCY10, POLR2J, GDA, POLR2I, POLD4, ENPP1, PDE5A, NT5M, POLR3GL, NME7, ATIC, PDE6B, ADCY4, PDE3B, POLR3K, ADCY7, NME2, PKM, IMPDH1, NME1-NME2, PDE6G, NT5E, NUDT5, POLR1H, PDE1A, PDE8B, GUCY2D, GUCY1A2, POLR3C, ENTPD2, ADSL, RRM2, PDE4D, POLR1A, PNPT1, NUDT16, GMPS, ADCY3, POLE2, ENTPD1, AK1, PNP, ADCY2, PAICS, ADCY1, PRPS1, NUDT15, POLR3A, RRM2B, NME3, AK7, DGUOK, PDE6H, NT5C1A, GMPR2, AK4, GART, PRIM2, PDE7A, NT5C3A, POLR2H, AMPD2, ENTPD8, NUDT1, PDE6A, PDE6C, NME6, NUDT9, GUCY1A1, URAD, NME1, GUCY2F, POLE3, DNPH1, POLD3, PFAS, GMPR, XDH, POLR2J2, PRPS1L1, POLR2K, POLR3B, GUK1, IMPDH2, NT5C1B, AMPD1, PDE2A, ENPP3, NUDT2, PDE8A, ALLC, PAPSS1, POLR2E, GUCY2C, NT5C

Column: Table_1.xlsx-Sheet1-Unnamed_4
Caption: Click here for additional data file
Genes (51): NT5C2, ENTPD5, NUDT15, UPP1, PFAS, GPX1, TYMP, ENTPD2, NUDT16, NUDT18, XDH, NT5E, IMPDH1, ITPA, IMPDH2, UMPS, CAD, GART, PPAT, DPYD, AGXT2, NUDT5, ADPRM, GDA, ENTPD7, UPP2, PNP, PAICS, SAMHD1, ADSS1, NUDT1, ADSS2, ENTPD6, ADSL, NT5C, ATIC, NT5C3A, ENTPD1, ENTPD3, NT5C1A, DNPH1, NUDT9, DPYS, ENTPD4, GMPS, NT5C1B, UPB1, NT5M, ENTPD8, DHODH, LHPP

Column: Table_1.xlsx-Sheet1-Unnamed_6
Caption: Click here for additional data file
Genes (99): ATIC, NT5C2, NUDT16, ADPRM, NME4, PUDP, TYMS, NUDT9, GMPR2, ADK, AMPD3, AGXT2, PFAS, GDA, NT5C, CTPS1, ENTPD2, ENTPD5, CDA, RRM2, ENTPD6, NUDT1, GLRX, UPP2, APRT, PAICS, ADSL, LHPP, UCK1, RRM1, PNP, TK1, DGUOK, ADA, TXN, NT5C3A, UMPS, AK9, AK4, ENTPD8, AK1, PPAT, DCTPP1, AMPD1, DPYD, ENTPD4, CMPK1, AK7, RRM2B, NME3, GUK1, NT5C1B, ENTPD1, XDH, AK6, GPX1, GMPR, ENTPD7, NME2, CTPS2, NT5M, GMPS, ITPA, TXNRD1, MAPDA, DHODH, NUDT15, HPRT1, AK8, DPYS, NUDT18, IMPDH2, AK5, ENTPD3, UPB1, DUT, IMPDH1, DTYMK, AMPD2, DCK, ADSS1, NME1, UCKL1, TK2, UCK2, GART, NUDT13, CAD, NT5C1A, NT5E, TYMP, DNPH1, ADSS2, UPP1, GSR, SAMHD1, AK2, NUDT5, DCTD

Column: Table_1.xlsx-Sheet1-Unnamed_8
Caption: Click here for additional data file
Genes (31): HAL, ASPA, UROC1, LCMT1, METTL6, ALDH3B1, CARNMT1, AOC1, ALDH7A1, ALDH9A1, TRMT11, LCMT2, ALDH2, FTCD, MAOA, CARNS1, ALDH1B1, HDC, METTL2B, ALDH3A1, AMDHD1, CNDP1, HNMT, BUD23, DDC, ALDH1A3, ALDH3A2, ACY3, MAOB, HEMK1, ALDH3B2

Column: Table_1.xlsx-Sheet1-Unnamed_10
Caption: Click here for additional data file
Genes (22): PCBD1, PAH, DDC, IL4I1, ASRGL1, QDPR, MAOB, ALDH1A3, GOT2, ALDH3A1, ALDH3B1, MIF, AOC2, AOC3, MAOA, GOT1, NAA80, KYAT1, PRDX6, HPD, ALDH3B2, TAT

Column: Table_1.xlsx-Sheet1-Unnamed_12
Caption: Click here for additional data file
Genes (51): ASL, HADHA, ADSS1, HIBCH, SRM, ALDH9A1, ALDH1B1, GAD2, ECHS1, GLUD1, ASPA, ADSS2, DPYD, GOT1, GOT2, ALDH7A1, MLYCD, GLS2, ACADM, ASNS, AOC3, ABAT, AGXT, GPT, GFPT2, IL4I1, GLUD2, NIT2, EHHADH, DDO, AGXT2, CAD, GLUL, GLS, ASS1, CNDP1, CPS1, SMS, GPT2, UPB1, ALDH2, ALDH4A1, ALDH5A1, AOC2, GAD1, ACY3, ADSL, GFPT1, PPAT, DPYS, ALDH3A2

Column: Table_1.xlsx-Sheet1-Unnamed_14
Caption: Click here for additional data file
Genes (45): CAT, WARS2, CYP1A2, ALDH9A1, WARS1, MAOA, TPH1, SLC3A2, AADAT, AOC1, KYAT3, ASMT, TDO2, ACAT1, INMT, SLC7A5, GCDH, EHHADH, OGDH, TPH2, IL4I1, ALDH2, MAOB, SLC36A4, CYP1A1, HADHA, KMO, IDO1, AOX1, IDO2, AFMID, ACAT2, ALDH7A1, ALDH3A2, KYAT1, ALDH1B1, OGDHL, HAAO, ACMSD, AANAT, KYNU, DDC, CYP1B1, HADH, ECHS1

Column: Table_1.xlsx-Sheet1-Unnamed_16
Caption: Click here for additional data file
Genes (34): AHCY, CTH, MTAP, LDHB, CDO1, APIP, DNMT3A, MPST, GOT1, GOT2, LDHA, AHCYL2, LDHC, ENOPH1, SRM, DNMT3L, MTR, ADI1, LDHAL6A, AMD1, MAT2A, DNMT1, LDHAL6B, MAT1A, TRDMT1, MAT2B, IL4I1, CBS, SDS, SMS, DNMT3B, BHMT, AHCYL1, TAT

Column: Table_1.xlsx-Sheet1-Unnamed_18
Caption: Click here for additional data file
Genes (14): OAT, GLS, PYCR1, PYCR2, GLUD2, GLUL, RIMKLB, ALDH18A1, GOT2, GLS2, GLUD1, RIMKLA, KYAT1, PYCR3

Column: Table_1.xlsx-Sheet1-Unnamed_20
Caption: Click here for additional data file
Genes (31): MAOA, ALAS2, GATM, DAO, GLYCTK, SARDH, SHMT2, AOC2, PSPH, CBS, GAMT, PHGDH, PSAT1, AGXT, AMT, ALAS1, MAOB, GNMT, CHDH, SDS, DMGDH, GLDC, DLD, SRR, PIPOX, AOC3, BHMT, AGXT2, SHMT1, GCAT, CTH

Column: Table_1.xlsx-Sheet1-Unnamed_22
Caption: Click here for additional data file
Genes (54): CKMT2, GOT2, AOC1, GLUL, CKMT1A, ODC1, ASL, OAT, NOS2, SAT2, LAP3, GLS, SAT1, NOS3, GLUD2, ALDH3A2, GLUD1, PYCR2, AZIN2, GLS2, AMD1, ALDH7A1, PYCR1, PYCR3, CPS1, PRODH2, GOT1, P4HA3, MAOB, SRM, PRODH, MAOA, DAO, ALDH4A1, NOS1, ASS1, ALDH18A1, OTC, GATM, ARG2, ALDH9A1, CKB, CKMT1B, P4HA1, ACY1, NAGS, CKM, ALDH1B1, P4HA2, GAMT, ARG1, AGMAT, SMS, ALDH2

Column: Table_1.xlsx-Sheet1-Unnamed_24
Caption: Click here for additional data file
Genes (53): ECHS1, MCCC1, IARS1, ALDH9A1, PDHA1, ALDH1B1, ALDH2, HADH, OXCT1, ACAA2, ACAT1, AOX1, ABAT, MCCC2, ALDH3A2, ALDH6A1, PDHA2, VARS1, BCAT2, DLD, ALDH7A1, HIBCH, PCCA, ACADS, HMGCS2, HIBADH, DBT, ACADSB, ACAT2, LARS1, IVD, PDHB, EHHADH, ACAD8, MCEE, PCCB, AUH, OXCT2, IL4I1, BCKDHA, MMUT, BCKDHB, BCAT1, HMGCS1, HADHB, ACAA1, VARS2, LARS2, HADHA, HSD17B10, IARS2, HMGCL, ACADM

Column: Table_1.xlsx-Sheet1-Unnamed_26
Caption: Click here for additional data file
Genes (49): ALDH9A1, GCDH, DLD, EHMT2, SLC25A21, PLOD2, ACAT2, PIPOX, AASDHPPT, HADHA, SUV39H2, PLOD1, BBOX1, OGDHL, ACAT1, DLST, TMLHE, ASH1L, ALDH3A2, ALDH7A1, ALDH1B1, SETDB1, DOT1L, EHMT1, NSD3, AASS, KMT5A, PHYKPL, NSD2, SETDB2, SETD1B, SETMAR, PLOD3, OGDH, KMT5B, CRYM, ALDH2, AADAT, SUV39H1, SETD7, HADH, NSD1, EHHADH, SETD2, SETD1A, KMT5C, AASDH, ECHS1, HYKK

Column: Table_1.xlsx-Sheet1-Unnamed_28
Caption: Click here for additional data file
Genes (42): ADH4, ADH5, AOC2, ADH6, GSTZ1, DBH, MIF, HEMK1, LCMT2, MAOA, METTL6, ADH1C, TYRP1, NAA80, ALDH3B1, AOC3, ADH7, ALDH3B2, MAOB, TRMT11, GOT2, COMT, METTL2B, GOT1, TYR, ALDH1A3, ADH1B, FAH, TAT, AOX1, TH, HPD, IL4I1, TPO, LCMT1, BUD23, HGD, PNMT, ADH1A, DDC, DCT, ALDH3A1

Column: Table_1.xlsx-Sheet1-Unnamed_30
Caption: Click here for additional data file
Genes (56): GSTA3, GCLC, LOC102724197, CHAC2, PGD, SMS, GPX4, GGT5, GPX7, GSTO1, GSTT1, OPLAH, CHAC1, GGT1, GGTLC1, GSTA1, GGT6, TXNDC12, GSTM2, RRM2, GSTO2, GSTM4, GSTA2, MGST3, GGCT, GSTM5, GSTP1, GSTK1, GSS, GPX3, GSTM3, GPX2, RRM1, GSTZ1, MGST1, GGT7, RRM2B, GSTA5, GSTA4, GSTT2, GPX1, GPX6, MGST2, GPX5, CNDP2, GCLM, GGTLC2, ODC1, G6PD, LAP3, GSTM1, GSR, IDH1, IDH2, SRM, ANPEP

Column: Table_1.xlsx-Sheet1-Unnamed_32
Caption: Click here for additional data file
Genes (15): PMVK, IDI2, GGPS1, ACAT1, MVD, HMGCS2, HMGCS1, HMGCR, PDSS2, IDI1, ACAT2, PDSS1, FDPS, DHDDS, MVK

Column: Table_1.xlsx-Sheet1-Unnamed_34
Caption: Click here for additional data file
Genes (21): HIBCH, AUH, BCAT2, IVD, ACAD8, BCKDHA, ACADSB, MCCC2, SLC25A44, HSD17B10, HIBADH, ACAT1, PPM1K, BCAT1, ALDH6A1, MCCC1, ECHS1, BCKDHB, DBT, DLD, BCKDK

Column: Table_1.xlsx-Sheet1-Unnamed_36
Caption: Click here for additional data file
Genes (33): PLA2G12A, PLA2G4E, LPCAT4, ENPP6, AGPS, PLA2G2C, LPCAT1, PAFAH1B3, PLA2G1B, JMJD7-PLA2G4B, PAFAH2, PLA2G2E, PLPP1, PLA2G7, PLA2G2F, PLD2, PLPP3, PLA2G4A, PLA2G2D, ENPP2, PAFAH1B2, PLA2G5, LPCAT2, PLA2G10, PLA2G2A, PAFAH1B1, PLPP2, PLA2G3, CHPT1, PLA2G6, PLA2G12B, PLA2G4B, PLD1

Column: Table_1.xlsx-Sheet1-Unnamed_38
Caption: Click here for additional data file
Genes (37): ACOT7, MECR, ACOT9, ACOT1, ACBD6, PCTP, ACOT11, ACAD11, NDUFAB1, DECR1, HADHA, ACOT13, ACSF2, MMAA, DBI, ACADL, ACSM3, PCCB, THEM5, PCCA, THEM4, ACSM6, ACBD7, MCAT, ACADVL, ACADM, ACADS, HADH, ACOT12, MCEE, MMUT, ECI1, ACAA2, HADHB, ACAD10, ECHS1, ACOT2

Column: Table_1.xlsx-Sheet1-Unnamed_40
Caption: Click here for additional data file
Genes (308): CPOX, SUCLG2, RXRA, G0S2, ALDH3A2, ALOXE3, CYP2U1, HSD17B3, CYP1A2, VNN1, FADS2, GABARAPL1, ACSM6, ALDH9A1, TECR, CA2, SLC27A2, ACOT8, GPD1, PTGES, CEL, YWHAH, HMGCS2, ELOVL3, ADSL, ACADSB, NTHL1, SCP2, FABP2, DECR1, OLAH, CD1D, FASN, HMGCS1, GGT1, PDHB, HACD4, PCTP, HIBCH, PTGDS, ADIPOR2, PTGS2, HSD17B11, ACOT11, FMO1, DPEP1, OSTC, ALOX5AP, ACOT13, SMS, ALOX5, HADHA, MCEE, PTS, UGDH, GPX1, PPARA, ACOT12, CD36, CYP4F11, APEX1, PSME1, FH, MDH2, PHYH, UROD, CYP2C8, ACOT9, ACSL3, FADS1, ODC1, TECRL, SCD5, AWAT1, IL4I1, GLUL, ELOVL2, MMAA, ECH1, NUDT19, SLC25A20, MDH1, PTGR1, HSD17B8, GPX4, CYP4F2, FABP1, CRYZ, METAP1, CBR3, ACSL5, CIDEA, AOC3, NCAPH2, MGLL, ALOX15B, CPT1C, REEP6, HSP90AA1, ACOXL, HSDL2, RDH16, PLA2G4A, HACD1, PCCA, THEM4, ACSF2, HSD17B4, ENO2, PON3, HADH, DECR2, ACAD10, ELOVL1, MID1IP1, NDUFAB1, CRAT, HTD2, ACSBG1, HSD17B7, CYP4F8, MIX23, ACOT1, ECHS1, PPT2, BMPR1B, RDH11, TDO2, HCCS, LTC4S, IDH3G, ABCD1, GPD2, ALAD, DLD, ENO3, PRDX6, NBN, DLST, ACAA2, AKR1C3, CPT1B, IDH1, D2HGDH, CYP1B1, SDHD, PTGS1, CYP4F3, ACADM, ACO2, RETSAT, AMACR, MMUT, IDH3B, HMGCL, ACSF3, PTGES2, ACAD11, ALDOA, PRKAG2, SCD, SUCLA2, CROT, PRKAB2, CYP4B1, PDHA1, THRSP, MLYCD, DHCR24, ACBD6, HSD17B10, ACSL1, GPX2, TBXAS1, CYP4A22, CYP2C9, GRHPR, BLVRA, ECI2, ELOVL7, CA6, ALDH1A1, ACOX3, FAAH2, HSD17B12, MAOA, ADH5, CPT1A, ACSL6, ADH1C, ACSL4, HACD2, DPEP3, MAPKAPK2, PPARD, LDHA, ALOX12, MORC2, CPT2, ACADS, PTGES3, ACOT7, GGT5, ALDH2, UBE2L6, PRKAA2, ACSM3, ECI1, EPHX1, AQP7, PON2, ALDH7A1, ALDH1B1, ACSBG2, ACOX1, AUH, EPHX2, TP53INP2, UROS, DBI, SDHA, ACOT4, MCAT, GAPDHS, S100A10, HACD3, LTA4H, PTGR2, SLC25A1, ACOT2, ACSS1, PRXL2B, ACACB, ADH1B, ACBD7, ABCC1, PTGIS, THEM5, GSTZ1, BCKDHB, ELOVL4, CYP8B1, PCCB, ELOVL6, HSPH1, NSDHL, MIF, ADH4, SLC27A3, PPT1, ACBD4, SERINC1, HACL1, INMT, PECR, ERP29, CYP4A11, PON1, ETFDH, GAD2, HADHB, PCBD1, ME1, KMT5A, CYP2J2, GCDH, ACAA1, AADAT, ALOX12B, ACADVL, SLC22A5, ADH1A, ADH7, CYP4F22, DPEP2, CA4, HPGDS, LGALS1, FAAH, ACAT2, IDI1, ACBD5, CBR4, CBR1, H2AZ1, ACOT6, SDHC, RAP1GDS1, ELOVL5, ACOX2, ACACA, HAO2, BPHL, CYP2C19, PTPRG, NUDT7, ALDH3A1, CYP1A1, ACLY, SUCLG1, ADH6, SLC25A17, EHHADH, ALOX15, HPGD, MECR, ACAT1, ACADL

Column: Table_1.xlsx-Sheet1-Unnamed_42
Caption: Click here for additional data file
Genes (42): ACAA1, ACSL3, ACSL5, BAAT, FADS1, ECHDC3, ACOT4, ACLY, FASN, HADHA, ACOT2, ACSS2, SCD, ACOX1, ACOT7, MECR, HADH, HACD1, ECH1, ACSL1, FADS2, ECHDC2, ACOT1, ACAA2, HSD17B12, PECR, PC, ACSL4, ECHS1, ECHDC1, ACOX3, TECR, DECR1, ACSL6, YOD1, HACD2, ELOVL6, ELOVL2, ACACA, SCD5, ELOVL5, ACACB

Column: Table_1.xlsx-Sheet1-Unnamed_44
Caption: Click here for additional data file
Genes (32): PLA2G4A, PLA2G2F, JMJD7-PLA2G4B, CYP2J2, PLA2G1B, PLA2G4B, PLA2G5, ACOX3, PLA2G12A, CYP2C8, AKR1B10, PLA2G3, CYP3A4, CYP2C19, CYP2E1, PLA2G2C, ALOX15, PLA2G2D, CYP3A43, CYP3A7, PLA2G2A, PLA2G6, PLA2G12B, FADS2, CYP3A5, CYP2C18, PLA2G10, PLA2G4E, ACOX1, PLA2G2E, CYP2C9, CYP1A2

Column: Table_1.xlsx-Sheet1-Unnamed_46
Caption: Click here for additional data file
Genes (39): NEU2, GBA1, SPHK2, NEU4, NEU1, KDSR, SGMS2, PLPP2, NEU3, ASAH2, ACER1, ARSA, UGT8, PLPP1, GLA, SMPD1, ENPP7, B4GALT6, GALC, CERK, DEGS1, UGCG, DEGS2, SMPD4, SPTLC2, ACER2, SGPL1, PLPP3, SGPP2, SPHK1, GLB1, ACER3, SGPP1, GAL3ST1, SMPD2, ASAH1, SGMS1, SPTLC1, SMPD3

Column: Table_1.xlsx-Sheet1-Unnamed_48
Caption: Click here for additional data file
Genes (76): PISD, GPAT3, ETNK1, DGKD, PGS1, LPCAT2, PLA2G4B, PLA2G10, GPD1, PLA2G3, GPD1L, PLA2G12B, DGKI, LPCAT1, PLA2G2C, MBOAT7, MBOAT1, CHPT1, ADPRM, DGKH, LPGAT1, CHAT, AGPAT3, CHKA, AGPAT4, PEMT, DGKQ, GNPAT, PLD2, DGKE, DGKB, PLA2G12A, CDS2, PHOSPHO1, CDIPT, LCAT, LPCAT4, PCYT1A, GPD2, MBOAT2, PLA2G2E, ETNK2, PCYT1B, PLA2G6, ACHE, DGKA, PLA2G4A, PLPP3, PCYT2, PLA2G5, DGKZ, PLA2G15, LPCAT3, LCLAT1, PLA2G4E, PLPP2, LYPLA1, PLA2G2D, PTDSS1, AGPAT2, PLPP1, PLA2G2A, PLA2G2F, DGKG, CHKB, PLD1, CRLS1, CDS1, LYPLA2, GPAT2, JMJD7-PLA2G4B, GPAT4, PTDSS2, AGPAT1, PLA2G1B, GPAM

Column: Table_1.xlsx-Sheet1-Unnamed_50
Caption: Click here for additional data file
Genes (127): CPNE1, DGAT1, PLA2G2D, GPAT3, PLA2G2E, PCTP, PLA2G2A, LPIN1, PGS1, PTPMT1, PLA2G1B, CSNK2B, LPCAT3, OSBPL10, SLC44A1, PTDSS1, PLA2G2F, PLAAT3, CHKA, PITPNM1, CPNE6, GPD1, AGPAT1, PLA2G6, LPCAT1, PLA2G4E, STARD10, SELENOI, ACHE, PLA2G5, PLAAT4, ETNK2, CPNE3, MBOAT7, AGPAT3, PLAAT5, ALPI, TMEM86B, PLA2R1, PNPLA3, MIGA1, MGLL, ABHD4, MBOAT1, DDHD2, PLAAT1, STARD7, DDHD1, CPNE7, AWAT2, OSBPL8, PLA2G4F, AGPAT2, GPD2, PLA2G12A, LPIN2, GPCPD1, PLD4, PLA2G4D, PLA2G10, LIPI, MFSD2A, CSNK2A2, AGPAT5, SLC44A2, ABHD3, PLD3, CHPT1, PNPLA8, PITPNM2, PCYT2, SLC44A3, DGAT2, LPIN3, PISD, ACP6, GNPAT, ETNK1, HADHB, GPAT4, PCYT1A, LPGAT1, OSBPL5, CHAT, PLBD1, LCLAT1, BCHE, GPAT2, PLB1, CEPT1, AGK, PITPNM3, PLA2G4C, LPCAT2, SLC44A5, GPD1L, LPCAT4, PLA2G4B, PLD1, PTDSS2, GPAM, LIPH, PLA2G3, PLAAT2, PHOSPHO1, AGPAT4, PLD2, PNPLA2, CDIPT, MBOAT2, PLA2G4A, CHKB, PCYT1B, CDS2, MIGA2, CRLS1, HADHA, SLC44A4, PLA2G15, DGAT2L6, CDS1, PEMT, CSNK2A1, PLA1A, PLD6, ETNPPL, PITPNB

Column: Table_1.xlsx-Sheet1-Unnamed_52
Caption: Click here for additional data file
Genes (25): NSDHL, IDI2, GGPS1, MSMO1, DHCR24, FDPS, SQLE, SC5D, HMGCR, HMGCS1, TM7SF2, PMVK, MVK, ACAT2, LSS, DHCR7, HSD17B7, LBR, FDFT1, PLPP6, IDI1, EBP, ARV1, MVD, CYP51A1

Column: Table_1.xlsx-Sheet1-Unnamed_54
Caption: Click here for additional data file
Genes (74): PDK3, NFIL3, PLSCR1, FBXO6, ATF3, AVPR1A, STX5, ECH1, CLU, GPX8, ACAT2, MVD, CD9, SREBF2, SC5D, ATF5, TM7SF2, ABCA2, ANXA5, SQLE, CXCL16, ACTG1, SEMA3B, FDPS, ATXN2, TNFRSF12A, LSS, GSTM2, PMVK, ALDOC, EBP, FDFT1, TP53INP1, ANXA13, HSD17B7, NIBAN1, LPL, FASN, IDI1, TMEM97, ANTXR2, JAG1, CTNNB1, LGALS3, LDLR, PPARG, TRIB3, GNAI1, S100A11, HMGCR, PCYT2, ALCAM, ACSS2, LGMN, FABP5, CYP51A1, DHCR7, GLDC, MAL2, HMGCS1, FADS2, SCD, ETHE1, CPEB2, CHKA, PNRC1, MVK, CBS, ADH4, PLAUR, STARD4, NSDHL, ERRFI1, GUSB

Column: Table_1.xlsx-Sheet1-Unnamed_56
Caption: Click here for additional data file
Genes (115): FDXR, AMACR, HSD3B1, HSD3B7, ABCA5, ALDH9A1, SERPINA6, ABCA8, EPHX2, LCK, GNPAT, PEX16, EFHC1, RBP1, NR1H4, SLC27A5, SLC23A1, NR3C2, APOA1, SOD1, CYP27A1, ALDH8A1, TFCP2L1, ATXN1, SLC27A2, ABCA2, PXMP2, NUDT12, ACSL5, SULT1B1, MLYCD, HAO1, SULT2B1, PEX26, CROT, PNPLA8, PEX7, NR0B2, DHCR24, CH25H, PAOX, RETSAT, SLC35B2, NPC1, ABCD3, OPTN, LONP2, AR, AKR1D1, GSTK1, DIO2, ABCA6, IDH1, ISOC1, CAT, PEX1, TTR, CYP7B1, GNMT, ACOX2, ABCA3, PEX19, AKR1C4, PEX13, ABCD2, PEX11G, SLCO1A2, SCP2, ACSL1, FADS1, CYP39A1, HSD17B4, HSD17B11, SLC29A1, SOAT2, PECR, HSD17B6, AGXT, RXRA, IDH2, AQP9, ABCA4, DIO1, PEX6, PIPOX, CYP7A1, KLF1, BCAR3, FADS2, LIPE, RXRG, SLC67A1, HACL1, ABCA1, CYP8B1, BMP6, GCLM, ABCD1, ABCG8, GC, ABCA9, ALDH1A1, NEDD4, BBOX1, BAAT, CYP46A1, PEX12, SLC23A2, PHYH, ABCG4, PRDX5, PFKM, IDI1, NR1I2, PEX11A

Column: Table_1.xlsx-Sheet1-Unnamed_58
Caption: Click here for additional data file
Genes (49): GPAM, GLA, DGKZ, TKFC, LIPG, GPAT4, GK, DGKB, ALDH1B1, ALDH3A2, DGAT1, ALDH9A1, GK2, DGKG, ALDH7A1, MBOAT1, LIPF, DGKD, DGKI, MGLL, LCLAT1, AGK, AGPAT1, AGPAT4, MBOAT2, PLPP2, DGKA, DGKQ, PNLIP, PLPP3, PLPP1, GLYCTK, LIPC, CEL, GPAT3, DGKE, AWAT2, GPAT2, DGAT2, AKR1B1, PNLIPRP1, PNLIPRP2, DGKH, ALDH2, AGPAT3, AKR1A1, LPL, AGPAT2, PNPLA3

Column: Table_1.xlsx-Sheet1-Unnamed_60
Caption: Click here for additional data file
Genes (38): PRKACB, PNPLA4, PPP1CC, GK2, FABP7, MOGAT3, PPP1CB, PRKACA, GPAT2, LPIN1, PNPLA5, FABP4, PLIN3, MGLL, LIPE, DGAT1, LPIN3, GPAM, FABP12, ABHD5, CAV1, FABP1, FABP6, GK3, FABP2, GPD2, MOGAT1, DGAT2, FABP9, LPIN2, PLIN1, MOGAT2, AGMO, FABP5, PPP1CA, GK, PRKACG, FABP3

Column: Table_1.xlsx-Sheet1-Unnamed_62
Caption: Click here for additional data file
Genes (58): GGT6, LTA4H, CYP2E1, GPX2, ALOX15, PLA2G2E, CYP2C8, CYP4F3, PTGS1, PLA2G1B, PTGES, CYP4A22, PLA2G12A, GPX3, PLA2G3, CYP2C18, GPX4, CYP2J2, CYP2C9, PLA2G10, PLA2G4A, ALOX12, CYP4A11, CYP2U1, JMJD7-PLA2G4B, GGT7, PTGIS, TBXAS1, CYP4F2, GGT5, CYP2B6, PLA2G6, PLA2G2A, HPGDS, PLA2G2F, PLA2G4B, LTC4S, GPX6, PLA2G2C, EPHX2, GPX1, ALOX12B, GGT1, PTGS2, CBR1, PLA2G4E, AKR1C3, PLA2G5, CYP2C19, ALOX5, ALOX15B, CBR3, GPX5, PLA2G2D, PLA2G12B, GPX7, PTGES2, PTGDS

Column: Table_1.xlsx-Sheet1-Unnamed_64
Caption: Click here for additional data file
Genes (26): GGTLC1, ALOX15B, GGTLC2, PTGS1, ALOX5AP, PTGES, PTGIS, PTGS2, DPEP1, PLA2G6, LOC102724197, PNPLA3, PLA2G4B, TBXAS1, ALOX15, LTC4S, GGT1, PLA2G2A, LTA4H, PTGDS, ALOX12, PNPLA8, PTGES2, PLA2G5, PLA2G4A, ALOX5

Column: Table_1.xlsx-Sheet1-Unnamed_66
Caption: Click here for additional data file
Genes (105): ALDOB, PGAM2, UGT1A6, HSD17B12, SLC37A2, CYP51A1, GPI, SRD5A1, UGT1A7, AKR1C4, CEL, FBP1, PGK1, GAPDH, UGT1A1, UGT2B15, PGAM1, UGT1A9, MSMO1, HSD17B3, SRD5A3, DHCR7, CYP11B1, CYP19A1, UGT2B4, SLC25A11, HSD3B1, GAPDHS, CYP17A1, HSD11B1, CYP3A43, HSD3B2, SLC37A1, FBP2, UGT2B17, UGT2B7, UGT1A3, SLC25A13, ENO2, UGT1A8, UGT2B10, G6PC1, COMT, MDH1, SQLE, ALDOA, PGK2, ENO3, EBP, CYP27B1, UGT1A5, SOAT1, DHCR24, CYP21A2, UGT2B28, ALDOC, SLC37A4, SULT1E1, SLC25A1, ENO1, CYP1B1, UGT1A10, AKR1C3, SC5D, NSDHL, HSD17B1, UGT1A4, CYP3A5, CYP11A1, MDH2, CYP3A4, CYP1A1, HSD17B7, FDFT1, AKR1D1, CYP7B1, UGT2B11, PCK2, SRD5A2, CYP7A1, SLC25A10, G6PC2, PCK1, HSD17B2, HSD11B2, UGT2A3, HSD17B6, HSD17B8, UGT2A1, G6PC3, GOT1, TM7SF2, AKR1C2, SULT2B1, LSS, SLC25A12, PC, CYP3A7, AKR1C1, TPI1, CYP11B2, SOAT2, GOT2, LIPA, STS
